Paper: PMC6598353
Gene lists read by software from the paper's tables and supplementary files (Rummagene). Names were converted to human gene symbols, whatever the organism studied; row order is not kept.

Column: 13000_2019_Article_811.nxml--Gene
Caption: were 11 mutations which detected in this LELC samples shared with other cancers (Table **2**)  Consistent mutations shared with the sample from TCGA databaseDNMT3APIK3CBFGFR3BRD3BRCA2PSMB5NOTCH3GNASBCR
Genes (9): BCR, BRCA2, BRD3, DNMT3A, FGFR3, GNAS, NOTCH3, PIK3CB, PSMB5
